Paper: PMC10225763
Source: Rummagene, which extracts columns of genes from supplementary tables. Genes are given as human symbols even where the study used another organism, and not in the table's order.

Column: 109_2023_2334_MOESM1_ESM.xlsx-Table_S1-Table_S1_Investigated_endocrine-specific_genes_listed_according_to_the_relevant_organ
Caption: a custom 55-gene panel that included 10 housekeeping genes used as reference (i.e., ABCF1, ALA**S1**)  Supplementary file1 (XLSX 30 KB)
Genes (55): ABCF1, ALAS1, AQP7B, BMP8A, CCN3, CPA1, CRYGD, CTRB2, CYP11B1, CYP11B2, CYP17A1, CYP21A2, FOXE1, GAD1, GAD2, GCG, GML, GOLGA8Q, GUSB, HSD3B2, HTR1A, IAPP, ID4, IFI44, INS, IYD, KCNK2, KLHDC8A, LEFTY2, LEP, MRPS7, NMT1, NRDE2, NXPH2, OAS1, OAZ1, OR52N5, PGK1, PKHD1L1, PNLIPRP1, PTPRN, RSAD2, SDHA, SLC26A4, SLC26A7, SLC30A8, SST, STK11IP, TG, TM4SF19, TPO, TRARG1, TSHR, WFIKKN2, ZNF804B
